Paper: PMC6298391
Source: Rummagene, which extracts columns of genes from supplementary tables. Genes are given as human symbols even where the study used another organism, and not in the table's order.

Column: cmar-10-6971.nxml--Correlated_gene
Caption: that were positively correlated and 32 genes that were negatively correlated with CENPU expression. **Table 2**  A proportion of genes co-expressed with CENPUDIAPH3RANBP1MND1FEN1FOXM1CDCA2KIF11CENPEKPNA2HMGB2PARPBPWDR76POLQDTLTRAIPCDT1DBF4CHAF1BTUBA1BBRCA1ASPMGINS3TICRRSHCBP1HASPIN
Genes (24): ANLN, CCNE1, CDC25A, CDCA3, CENPM, CEP55, GINS1, H2AZ1, KIF20A, MCM2, OIP5, ORC1, PBK, POC1A, RFC4, RUMY2, SGO2, SPAG5, SPC24, STIL, TACC3, TK1, UBE2C, UBE2T

Column: cmar-10-6971.nxml--Correlated_gene_1
Genes (25): ASPM, BRCA1, CDCA2, CDT1, CENPE, CHAF1B, DBF4, DIAPH3, DTL, FEN1, FOXM1, GINS3, HASPIN, HMGB2, KIF11, KPNA2, MND1, PARPBP, POLQ, RANBP1, SHCBP1, TICRR, TRAIP, TUBA1B, WDR76
